Paper: PMC8035747
Source: Rummagene, which extracts columns of genes from supplementary tables. Genes are given as human symbols even where the study used another organism, and not in the table's order.

Column: 12951_2021_Article_833.nxml--Formulation_Code
Caption: in Table 7, and the physicochemical properties of formulated gels are shown in Table **8**  Physicochemical studies of carvedilol ethosomal gel formulationsG1G2G3G4G5G6G7
Genes (6): BAG6, C6orf47, CLIC1, GPANK1, MSH5, PRB3
